Paper: PMC12171614
Gene lists read by software from the paper's tables and supplementary files (Rummagene). Names were converted to human gene symbols, whatever the organism studied; row order is not kept.

Column: zgfazz-28-5-363.nxml-表_1-Another_name
Genes (7): PSMC6, PSMD1, PSMD12, PSMD14, PSMD2, PSMD3, PSMD7
